Source: Rummagene, which extracts columns of genes from supplementary tables. Genes are given as human symbols even where the study used another organism, and not in the table's order.

Genes (628): AARSD1, ABCA7, ABT1, ACAA1, ACAA2, ACADVL, ADIPOR1, ADRM1, AGPAT4, AKT2, ALDOA, AMDHD2, ANKRD39, AP5Z1, AREG, ARHGAP1, ARHGDIB, ARIH2, ARL2, ARL4C, ARL6IP1, ARMC6, ARMH3, ARPC1B, ARPC4, ARRB2, ASB6, ATG16L1, ATG2A, ATP5F1D, ATP5PD, ATP6V0C, ATP6V1G1, AURKAIP1, AUTS2, B3GNT2, B4GALT4, BABAM2, BAK1, BBLN, BCAS2, BCCIP, BCKDHA, BCL3, BECN1, BET1L, BEX4, BIN1, BIN2, BNIP1, BNIP2, BNIP3L, BORCS7, BSCL2, BSG, BTF3, BTG2, BTG3, BUD31, C15orf61, C18orf32, C19orf53, C1orf21, C9orf78, CAMLG, CAPN15, CASP4, CBLB, CCDC59, CCNB1IP1, CD300A, CD44, CD5, CD55, CD7, CD74, CDKN1B, CEMIP2, CFAP68, CHCHD2, CHCHD3, CHIC2, CHID1, CHLSN, CHMP1A, CHMP2B, CHMP3, CHMP4A, CHMP6, CHPF2, CIRBP, CIRSR, CLDND1, CLEC2B, CLIC3, CNOT1, COG3, COMMD4, COMMD5, COMT, COPS6, COQ10B, COQ4, COQ8A, COX19, COX5A, COX6A1, COX7A2, COX8A, CPQ, CREM, CRIP1, CS, CSNK2B, CSRNP1, CSRP1, CST7, CTSD, CWC15, CXCR4, CYB561A3, CYTIP, DBF4, DCPS, DCTN2, DDA1, DDIT3, DDIT4, DDX28, DELE1, DEMA1, DENND1C, DGCR6L, DGUOK, DHCR7, DIPK1A, DNAJB1, DNAJB6, DNAJB9, DNAJC4, DNAJC9, DNTTIP2, DOK2, DTD1, DUS3L, DUSP12, DUSP2, DUSP5, DYNLT1, ECD, ECH1, ECSIT, EDEM2, EDF1, EEF1A1, EEF1B2, EEF1D, EEF1E1, EEF1G, EEF2, EIF1, EIF2A, EIF2D, EIF3F, EIF3G, EIF3H, EIF3I, EIF3K, EIF3L, EIF4H, EIF5, EIF5A, ELK1, EMC4, EMC6, EMD, EMG1, ENSA, ERGIC3, ETHE1, ETV3, EXOG, EXOSC6, FABP5, FAHD2A, FAM162A, FAM177A1, FAM32A, FAU, FBL, FBXL15, FBXO44, FIBP, FLNA, FOSL2, FRG1, FTH1, FTL, FURIN, FXYD5, FYN, G3BP2, GABARAPL1, GABPB1, GADD45B, GALM, GAPDH, GDE1, GLMP, GLTP, GNLY, GNPTG, GORASP2, GPAA1, GPI, GRPEL1, GRSF1, GTF3A, GTF3C1, GTF3C6, GUK1, GYPC, GZMB, GZMM, H1-4, H2AJ, H3-3B, HAUS2, HBP1, HDDC2, HECA, HERPUD1, HIGD1A, HIGD2A, HLA-DQB1, HMGN1, HNRNPA1, HNRNPDL, HSH2D, HSPE1, ID2, IDI1, IER2, IFITM1, IFITM2, IGBP1, IGFLR1, IL12RB1, IL18BP, IL2RB, IL2RG, IMPDH1, ING3, INO80E, INPP5K, INTS10, INTS11, IRF1, IRF2BP2, IRS2, ISCA1, ISG20, ITPA, JAKMIP1, JMJD6, JOSD1, JTB, JUNB, KARS1, KATNB1, KBTBD2, KBTBD4, KGD4, KIAA1143, KLF3, KLHDC7B, KMT2E, KXD1, LAMTOR1, LAPTM5, LATS2, LDHA, LEPROTL1, LITAF, LRPAP1, LSM1, LSM7, LSP1, MAD1L1, MAD2L2, MAF1, MAFF, MAGED1, MAGOH, MAN2B1, MAP1LC3B, MAP3K8, MAPK1IP1L, MAPKAPK2, MAPRE1, MCRIP1, MDH2, MED10, MED30, MED4, MED6, METAP2, METRNL, METTL26, MGAT4A, MIF4GD, MKNK2, MLST8, MOAP1, MPC1, MPG, MRPL10, MRPL11, MRPL33, MRPL34, MRPL37, MRPL38, MRPL40, MRPL41, MRPL43, MRPL44, MRPL47, MRPL54, MRPL55, MRPS11, MRPS15, MRPS2, MRPS24, MRPS30, MRPS7, MSRA, MTFP1, MTHFD2, MVD, N4BP2L1, NAA10, NABP2, NACA, NADSYN1, NAP1L5, NARF, NCBP2AS2, NDUFA13, NDUFA6, NDUFA7, NDUFA9, NDUFAB1, NDUFB4, NDUFB7, NDUFB8, NDUFB9, NDUFC2, NDUFS4, NDUFS5, NFE2L2, NFKBIA, NFKBIL1, NFU1, NINJ1, NKG7, NME1, NME2, NOL12, NOL7, NOP2, NPDC1, NR1H2, NR4A2, NSA2, NSFL1C, NSMCE1, NSRP1, NT5C3B, NUDC, NUDT22, NXT1, OLA1, OSER1, OSM, OXA1L, P2RY8, PABPC1, PCCB, PCGF5, PCIF1, PDCD5, PDCL3, PDE4B, PDE4D, PEDS1, PER1, PET117, PFDN1, PFDN4, PFKFB3, PGAP3, PGM1, PHB2, PHF20, PIGC, PIGT, PIK3R1, PIK3R5, PIM3, PIN1, PLA2G2C, PLAAT3, PLD3, PLSCR3, PMPCA, PNPLA2, PNPLA6, POLR2C, POLR2J, POLR3H, POMP, PPA1, PPDPF, PRAF2, PRCC, PRDM1, PRELID3B, PSMA1, PSMA2, PSMA6, PSMB6, PSMC1, PSMD6, PSMD7, PSMD9, PTP4A1, PTPMT1, PTPN2, PTPRCAP, PTS, PVRIG, PXN, R3HCC1, RAB5C, RAB8A, RABAC1, RABGGTA, RABIF, RACK1, RAPGEF1, RASA3, RBCK1, RBM23, RBM38, RBM7, RBM8A, RBMX, RCC1, REC8, RELA, RGS2, RHBDD2, RHBDF2, RHNO1, RHOC, RHOG, RHOT2, RIOK3, RITA1, RNASEK, RNF114, RNF115, RNF130, RNF166, RNF25, RNF26, RNF7, RNPEPL1, RPF1, RRP8, RSAD1, RSL24D1, RUNX3, RWDD1, RWDD4, S1PR5, SAMSN1, SAP18, SAP30BP, SARAF, SARNP, SAT2, SCAND1, SCRN2, SDE2, SDHAF2, SDHB, SEC62, SELENOK, SERTAD1, SERTAD3, SF3A2, SF3B4, SF3B6, SFSWAP, SH2D2A, SIRT2, SIVA1, SLA2, SLC25A4, SLC25A5, SLC25A6, SLC2A3, SLC3A2, SLC71A1, SLC7A5, SLC9A3, SMDT1, SMIM10L1, SMIM12, SMIM3, SNAI3, SNRPC, SNRPD2, SNRPF, SNRPN, SNU13, SNX2, SOCS1, SOCS3, SOD1, SPAG7, SPOCK2, SPON2, SQOR, SRA1, SREBF2, SRGN, SRP19, SRSF3, SRSF6, SRSF7, ST3GAL4, STK16, STK17B, STRAP, STXBP2, SURF2, SYAP1, SYF2, SYS1, SYTL3, SZRD1, TAF6, TBC1D10A, TBCC, TCEAL3, TEN1, TENT5C, TIMM10, TIMM23, TIMM50, TIMM8B, TIPARP, TLE1, TMEM106C, TMEM147, TMEM14B, TMEM219, TNFAIP3, TNFRSF14, TNFSF8, TOMM22, TOMM5, TOR3A, TPT1, TRAF3IP2, TRAPPC2L, TRAPPC5, TRIAP1, TSFM, TUBA1C, TXN, U2AF1, UBE2J1, UBE2L3, UBE2L6, UBE2V1, UQCC4, UQCRB, UQCRC1, UQCRFS1, URM1, UROD, UROS, VAMP5, VILL, VPS37B, VPS52, WAS, WBP11, WBP2, WDR13, WHRN, WIPF1, WWP2, YDJC, YPEL5, ZBTB1, ZC3H12A, ZDHHC12, ZFAND2A, ZFP36, ZFP36L2, ZFPL1, ZNF101, ZNF107, ZNF138, ZNF267, ZNF331, ZNF394, ZNF511, ZNF581, ZNF622, ZNF7, ZNHIT1, ZNHIT3, ZNRD2
Column: 42003_2023_5420_MOESM8_ESM.xlsx-DEGs_in_CD8_MAIT-DEGs_in_CD8_MAIT_between_BD_and_nonBD_groups_using_muscat
Caption: peripheral T cells in the scATAC-seq dataset and scRNA-seq dataset (Fig. 2c, Supplementary Fig. **5**)  Supplementary Data 5

Genes (980): A1BG, AAR2, AARSD1, AATF, ABHD14B, ABHD16A, ABT1, ABTB1, ACAA2, ACAP3, ACBD6, ACP1, ADIPOR2, ADISSP, ADRM1, ADSL, AFG3L2, AGBL5, AGPAT1, AGTRAP, AHCY, AIF1, AIG1, AIP, AKR1A1, AKT1S1, ALAD, ALDH16A1, ALDOA, AMDHD2, ANAPC15, ANKRD39, ANP32B, AP5S1, APBA3, APEX1, APH1A, APOBEC3C, APOBEC3G, APRT, ARF3, ARF5, ARFGAP2, ARFIP2, ARHGAP4, ARHGDIB, ARHGEF4, ARID5A, ARL2, ARL6IP1, ARMH3, ARPC1B, ARPC4, ARRB2, ARSA, ATF4, ATF7IP2, ATG2A, ATN1, ATP5F1A, ATP5F1C, ATP5F1D, ATP5F1E, ATP5MC2, ATP5MC3, ATP5MG, ATP5PD, ATP6V0C, ATP6V0E2, ATP6V1G1, ATXN7L2, ATXN7L3, BAD, BAIAP2, BBLN, BCAS2, BCKDHA, BCL2L1, BCL2L13, BET1L, BEX5, BIN1, BIN2, BLOC1S5, BLVRA, BORCS7, BSCL2, BSG, BTF3, BTG2, BTG3, C11orf98, C12orf75, C15orf40, C15orf61, C18orf21, C18orf32, C19orf53, C1QBP, C22orf39, C8orf76, C9orf78, CALM3, CALR, CAMLG, CAPN15, CASP4, CCDC107, CCDC124, CCDC57, CCDC59, CCDC69, CCDC97, CCNB1IP1, CCND3, CCNT1, CCT8, CD5, CD55, CD59, CD6, CD69, CD7, CD74, CD8B2, CDCA7L, CDIP1, CDKN1B, CDKN2D, CENPK, CFP, CHCHD3, CHCHD6, CHLSN, CHMP3, CHMP4A, CHMP6, CIAO1, CIDEB, CIRBP, CIRSR, CLASRP, CLEC11A, CLIC3, CLMB, CLP1, CLPP, CMAS, CNBD2, CNN2, CNOT1, CNP, CNPY3, COASY, COG3, COMMD3, COMMD6, COMMD9, COPS6, COQ4, COTL1, COX14, COX4I1, COX5A, COX5B, COX6A1, COX7A2, COX8A, COXFA4, CPSF6, CRELD2, CRIP1, CRTAP, CSNK2B, CSRNP1, CSRP1, CTBP1, CTNNBL1, CTSD, CUTA, CUTC, CWC15, CYB561A3, CYB5R3, CYBC1, CZIB, DALRD3, DAP, DARS1, DAZAP2, DBF4, DBI, DBN1, DBNL, DCAF11, DCAF4, DCTN1, DCTN2, DCTN4, DCTN6, DDIT4, DDOST, DDX28, DDX47, DDX49, DDX50, DDX56, DEF8, DEMA1, DENND1C, DGCR6L, DGUOK, DHRS12, DHRS3, DLST, DMAP1, DNAJB1, DNAJB12, DNAJB9, DNAJC11, DNAJC15, DNAJC30, DNAJC4, DNASE1L1, DNTTIP2, DOHH, DPH2, DRG1, DTD1, DTX3, DUS3L, DUSP12, DUSP2, DYNLT1, DYNLT2B, EBNA1BP2, ECH1, ECSIT, EDF1, EEF1A1, EEF1AKMT2, EEF1B2, EEF1D, EEF1E1, EEF1G, EEF2, EIF1, EIF1B, EIF2A, EIF2S3, EIF3D, EIF3F, EIF3G, EIF3H, EIF3I, EIF3K, EIF4A1, EIF4EBP1, EIF4EBP3, EIF4H, EIF5, EIF5A, EIF6, ELF2, ELK1, ELOB, EMC4, EMD, EMG1, ENO2, ENSA, ENTPD6, EPN1, ERGIC3, ERP29, ERV3-1, ETFB, ETHE1, EVI2B, EWSR1, EXOC7, FAABTP, FAAP100, FABP5, FAHD2B, FAM162A, FAM174C, FAM234A, FAM32A, FAU, FBRS, FBXL5, FCGRT, FIBP, FIS1, FLNA, FLT3LG, FLYWCH2, FOXN3, FRG1, FTH1, FTL, FXR1, FXYD5, G3BP2, G6PD, GABARAP, GADD45B, GALNS, GAMT, GAPDH, GATAD2A, GCSH, GET4, GLO1, GMFG, GNPTG, GORASP2, GPAA1, GPR108, GPS1, GPSM3, GRINA, GRPEL1, GRSF1, GSDMD, GSTP1, GTF2H4, GTF3A, GTSF1, GUK1, GUSB, GYPC, GZMM, H1-4, H2AJ, H3-3B, HADHA, HARS1, HCFC1R1, HDAC10, HDAC7, HDDC2, HERPUD1, HEXA, HIGD1A, HIGD2A, HINT1, HINT2, HMGA1, HMGB2, HMGN1, HNRNPA0, HNRNPA1, HNRNPDL, HNRNPM, HSF1, HSPB1, HTATIP2, IDH2, IDNK, IER2, IER3, IFITM1, IFITM2, IFRD2, IFT52, IGBP1, IGFBP6, IGFLR1, IKZF5, IL23A, IL2RG, ILF2, IMPDH1, IMPDH2, INO80E, INTS10, INTS11, IRF1, IRF9, ISCA1, ISG20, ISY1, ITGAE, ITGB1BP1, ITM2C, ITPA, ITPK1, JAGN1, JMJD4, JOSD2, JTB, JUNB, KARS1, KBTBD4, KLF10, KLF7, KLHDC7B, KXD1, LAMTOR1, LAP3, LAPTM5, LAS1L, LCMT1, LDHA, LEPROTL1, LGALS3BP, LGALS9, LHPP, LIPT2, LOC102724023, LRCH4, LRP10, LRPAP1, LSM2, LSM3, LSM7, LSP1, LTBP4, LY6E, MAD1L1, MADD, MAF1, MAGED1, MAL, MALSU1, MAN2B1, MAP2K5, MAP4K1, MAPK1IP1L, MAPKAPK3, MAPRE1, MCRIP1, MDH2, MEA1, MECR, MED10, MED25, MEI1, MEST, METTL26, METTL5, MFNG, MGAT4A, MICOS10, MICOS13, MIF, MIF4GD, MLST8, MOAP1, MOSPD3, MPC1, MPG, MRPL10, MRPL11, MRPL12, MRPL14, MRPL28, MRPL30, MRPL37, MRPL38, MRPL40, MRPL41, MRPL43, MRPL44, MRPL48, MRPL49, MRPL54, MRPL55, MRPL9, MRPS12, MRPS15, MRPS24, MRPS35, MRPS7, MSRA, MTFP1, MTHFD1, MTHFD2, MTIF2, MTX1, MVD, MXRA8, MYCBP, MYDGF, MYG1, MYO1G, N4BP2L1, NAA10, NAA60, NABP2, NACA, NAGPA, NARF, NBDY, NBEAL1, NCBP2AS2, NDRG3, NDUFA1, NDUFA12, NDUFA13, NDUFA2, NDUFA7, NDUFA9, NDUFAB1, NDUFAF2, NDUFAF6, NDUFB10, NDUFB11, NDUFB4, NDUFB7, NDUFB8, NDUFB9, NDUFC1, NDUFC2, NDUFS4, NDUFS5, NEIL2, NELFE, NFE2L2, NFKBIA, NFKBIL1, NFU1, NHEJ1, NHP2, NINJ1, NIPSNAP1, NKG7, NME1, NME2, NME4, NMT1, NOA1, NOB1, NOC4L, NOL12, NOL7, NOP2, NPDC1, NPM3, NR1H2, NR4A2, NSA2, NT5C3B, NUDC, NUDT1, NUDT21, NUP160, NXT1, OLA1, ORMDL3, OS9, OSBPL10, OSER1, OTUB1, OTULINL, OVCA2, P2RY8, P4HB, PABPC1, PADI4, PAFAH1B3, PAM16, PARP3, PAXX, PCED1B, PCGF5, PCIF1, PCMTD2, PDAP1, PDCD5, PDE4D, PDF, PDIA6, PEDS1, PELO, PEMT, PEPD, PER1, PET117, PEX10, PEX16, PEX39, PFDN1, PFDN4, PFDN5, PFKL, PFKP, PGAP2, PGGHG, PGLS, PGM1, PHB1, PHB2, PHGDH, PHPT1, PIGT, PIK3R5, PIM1, PIM2, PKIG, PKM, PLAAT4, PLEKHF2, PLEKHJ1, PLIN3, PLK3, PLP2, PLPP5, PLSCR1, PLSCR3, PMM1, PMPCB, PNPLA6, POLD2, POLDIP2, POLR1C, POLR1D, POLR2C, POLR2J, POLR3C, POLRMT, POP5, POP7, PPA1, PPARD, PPDPF, PPIB, PPM1M, PPP5C, PPT1, PRAF2, PRDX4, PRDX5, PRKAR1B, PRMT5, PRORP, PRPF31, PRPSAP1, PRR14, PSMA1, PSMA2, PSMA6, PSMB1, PSMB10, PSMB5, PSMB6, PSMB8, PSMC1, PSMC3, PSMC5, PSMD14, PSMD4, PSMD7, PSME1, PSME2, PSMF1, PSMG4, PSTK, PTBP1, PTDSS1, PTP4A1, PTPRCAP, PTRHD1, PUF60, PXN, PYCR2, PYGB, R3HCC1, RAB5C, RABAC1, RABL2B, RAC2, RACK1, RALY, RAMAC, RASA3, RASSF5, RBCK1, RBFA, RBIS, RBM3, RBM38, RBM4, RBM7, RBMX, RBSN, RCC1, RCL1, RCSD1, RDH14, REC8, RENBP, RER1, RGS10, RHBDD2, RHNO1, RHOT2, RIN3, RITA1, RNASEK, RNF113A, RNF114, RNF167, RNF26, RNF4, RNH1, RNPEPL1, ROMO1, RPF1, RPP21, RPUSD1, RPUSD2, RRP9, RSAD1, RTL8C, RUVBL2, RWDD1, S100A10, S100A4, S100A6, SAE1, SAP18, SARAF, SARNP, SBDS, SCAND1, SCCPDH, SCNM1, SDE2, SDHAF2, SDHB, SDHD, SDR39U1, SEC11C, SEC14L2, SEC62, SELENOW, SERF2, SERGEF, SERP1, SF1, SF3A2, SF3B2, SF3B4, SF3B6, SFXN1, SGF29, SGSM3, SGTA, SGTB, SH2D2A, SH3BP1, SHFL, SHISA5, SHKBP1, SHMT2, SIGIRR, SIL1, SIVA1, SLC22A5, SLC25A26, SLC25A39, SLC25A5, SLC25A6, SLC27A5, SLC2A3, SLC35A4, SLC37A3, SLC38A5, SLC39A13, SLC39A3, SLC39A4, SLC50A1, SLC5A6, SLC75A1, SLC9A3, SMAP1, SMARCB1, SMDT1, SMIM10L1, SMIM12, SMS, SND1, SNPH, SNRNP200, SNRPA1, SNRPB, SNRPC, SNRPD1, SNRPD2, SNRPN, SNX17, SOCS1, SOCS3, SOD1, SOD2, SORBS3, SPAG7, SPHK2, SPINT2, SQOR, SRP14, SRP72, SSR2, ST13, STN1, STX10, STXBP2, SUGP1, SUMO3, SUPT3H, SUPT5H, SURF2, SVBP, SVIP, SYNGR1, SYNGR2, SYS1, SZRD1, TACO1, TADA3, TAF6, TAGLN2, TAPBP, TARBP2, TAX1BP3, TBC1D13, TBC1D17, TBCA, TCAF2, TCEA3, TCEAL3, TCF3, TCIRG1, TEN1, TFAP4, THAP4, THG1L, THOC5, THOC7, THOP1, TIMM10, TIMM13, TIMM44, TIMP1, TIPARP, TKT, TLE5, TM7SF2, TMA7, TMBIM4, TMC6, TMED3, TMEM101, TMEM109, TMEM141, TMEM161A, TMEM175, TMEM179B, TMEM205, TMEM219, TMEM242, TMEM25, TMEM91, TMSB10, TNFRSF14, TNIP1, TOB1, TOMM22, TOMM40, TOP1MT, TPD52, TPI1, TPM3, TRA2B, TRAF7, TRAPPC2L, TRAPPC3, TRAPPC5, TRIAP1, TRIM34, TRMT1, TRMT2B, TRMT61A, TRPV2, TSC2, TSC22D4, TSFM, TSLIG3C, TSPO, TTC32, TUBA1C, TUBGCP6, TUFM, TXN, TXN2, U2AF1, UBA7, UBAP1, UBE2D3, UBE2I, UBE2J2, UBE2L6, UBE2M, UBE2V1, UBL7, UBXN1, UBXN6, UCKL1, UCP2, UFC1, UFD1, UPP1, UQCC4, UQCR11, UQCRC1, UQCRFS1, URM1, UROD, UROS, USB1, USE1, USP30, UXT, VAMP3, VIM, VMAC, VPS37B, WAS, WBP1, WDR13, WDR45, XTBD1, YDJC, YIF1B, YPEL5, ZC4H2, ZCRB1, ZDHHC4, ZFAND2A, ZFP36, ZFP36L2, ZFTRAF1, ZMAT5, ZNF101, ZNF107, ZNF138, ZNF14, ZNF160, ZNF22, ZNF254, ZNF256, ZNF267, ZNF317, ZNF32, ZNF350, ZNF354A, ZNF394, ZNF408, ZNF414, ZNF428, ZNF43, ZNF44, ZNF507, ZNF511, ZNF548, ZNF581, ZNF669, ZNF718, ZNF836, ZNF880, ZNF93, ZNHIT1, ZNHIT2, ZNHIT3, ZP3, ZSWIM7, ZYX
Column: 42003_2023_5420_MOESM8_ESM.xlsx-DEGs_in_CD8_NAIVE-DEGs_in_CD8_NAIVE_between_BD_and_nonBD_groups_using_muscat
Caption: peripheral T cells in the scATAC-seq dataset and scRNA-seq dataset (Fig. 2c, Supplementary Fig. **5**)  Supplementary Data 5

Genes (572): A1BG, AARSD1, ABHD14B, ABHD16A, ABT1, ACAA1, ACAA2, ACP1, ADISSP, ADRM1, AGTPBP1, AHCY, AIF1, AKT2, ALDOA, ALKBH2, ALKBH7, ANAPC1, ANAPC13, ANAPC15, ANKRD36B, ANKRD39, APEX1, AREG, ARHGAP4, ARID5A, ARL2, ARL4C, ARL6IP1, ARPC1B, ARPC4, ARRB2, ARRDC2, ATF7IP2, ATG2A, ATP5F1D, ATP5PO, ATP6V0C, ATP6V0E2, ATP6V1F, ATP6V1G1, BBLN, BCAS2, BCAT2, BCKDHA, BCL7B, BEX2, BFAR, BIN1, BIN2, BLVRB, BNIP1, BORCS7, BSCL2, BTF3, BTG2, BZW2, C11orf98, C12orf57, C15orf61, C18orf32, C19orf53, C1QBP, C8orf76, C9orf78, CALR, CCDC124, CCDC25, CCDC57, CCDC59, CCDC85B, CCDC97, CCND3, CCNT1, CCT3, CCT8, CD248, CD300A, CD5, CD55, CD6, CD69, CD7, CD8B2, CDIP1, CDKN1B, CENPC, CFAP410, CFAP68, CGRRF1, CHCHD3, CHCHD5, CHMP6, CHRAC1, CIRBP, CIZ1, CLEC11A, CLMB, CNBD2, CNOT1, COG4, COIL, COMMD6, COMMD9, COX19, COX4I1, COX7A2, COX8A, CPSF6, CPSF7, CREM, CRIP1, CSNK2B, CSRNP1, CTBP1, CTSD, CUTC, CWC15, CXCR4, CYC1, CZIB, DAPK3, DCP1A, DCTN1, DCTN4, DCXR, DDA1, DDIT4, DDX50, DDX54, DGCR6L, DHRS4, DNAJB1, DNAJC21, DNAJC7, DNTTIP2, DTD1, DTYMK, DUS3L, DUSP12, DUSP2, DYNLT1, EBNA1BP2, ECD, ECH1, ECSIT, EDF1, EDRF1, EEF1A1, EEF1B2, EEF1D, EEF1E1, EEF1G, EEF2, EGLN2, EIF1, EIF3D, EIF3F, EIF3H, EIF3K, EIF3L, EIF4A1, EIF4EBP3, EIF4H, EIF5, EIF5A, EMD, ENSA, ENTPD6, EPHX2, ERCC1, ERVK3-1, ETF1, ETFB, EWSR1, EXOG, EXOSC8, FAABTP, FAAP20, FAHD2B, FAM174C, FARS2, FAU, FBL, FCGRT, FGFBP2, FIBP, FLT3LG, FOSL2, FOXJ3, FTH1, FTL, FTSJ1, FXR1, FXYD5, G3BP2, GADD45A, GADD45B, GADD45GIP1, GLRX3, GMFG, GNLY, GPATCH4, GRB2, GRINA, GRK2, GRPEL1, GTF3A, GTF3C6, GUK1, GUSB, GYPC, H3-3B, HCFC1R1, HDAC10, HDAC5, HDDC2, HERPUD1, HEXA, HIGD1A, HIGD2A, HINT2, HLA-DQB1, HMGA1, HMGN1, HNRNPA0, HNRNPA1, HNRNPDL, HSBP1L1, HSD17B10, HSF1, HSH2D, HSPBP1, ID2, IER2, IER3IP1, IFITM1, IFITM2, IFT43, IGFLR1, IL21R, IL2RG, IMPDH2, INTS10, INTS11, IRF1, IRF2BP2, ISCA1, ISG15, ISG20, ISY1, ITGB1BP1, ITPKB, JARID2, JMJD4, JOSD2, JUNB, KARS1, KBTBD4, KDELR1, KLF10, KLF3, KXD1, LAPTM5, LEPROTL1, LGALS3BP, LIN37, LITAF, LLPH, LMBR1, LRPAP1, LRPPRC, LRRC8D, LSM4, LSM7, LY6E, MAD1L1, MAD2L2, MAL, MALSU1, MAP3K11, MAP3K8, MAP4K2, MAPK1IP1L, MCCC1, MCRIP2, MDH2, MED10, METTL5, MGAT4A, MGRN1, MICOS10, MOAP1, MPI, MRPL1, MRPL10, MRPL11, MRPL38, MRPL40, MRPL44, MRPL54, MRPL9, MRPS12, MRPS15, MRPS2, MRPS24, MRPS35, MRPS7, MTFP1, MTHFD1, MTHFD2L, MTREX, MYG1, N4BP2L1, NAA10, NAA60, NACA, NADSYN1, NBDY, NBEAL1, NCBP2AS2, NDUFA13, NDUFA7, NDUFA9, NDUFB7, NDUFB8, NDUFB9, NDUFC2, NDUFS4, NFKBIA, NHP2, NINJ1, NME2, NME4, NMT1, NOL12, NOL7, NOP2, NOSIP, NPDC1, NPM1, NR4A2, NSA2, NSFL1C, NT5C3B, NUCB2, NXT1, ODF2, OGDH, OLA1, ORMDL3, OSER1, OTULINL, P2RY8, PABPC1, PAICS, PAM16, PASK, PCED1A, PCED1B, PCGF5, PCIF1, PDAP1, PDCD5, PDE3B, PDE4B, PDE4D, PDHA1, PEDS1, PER1, PET117, PEX39, PFDN1, PFDN5, PFKP, PGLS, PGM1, PHB1, PIGT, PIN1, PLA2G12A, PLAC8, PLSCR3, PNN, POLDIP2, POLR2J, POLR3C, POP7, PPA1, PPDPF, PQBP1, PRDX4, PRDX5, PRKCSH, PRMT2, PRR5, PSMA1, PSMA2, PSMB6, PSMC1, PSMD7, PSMG4, PTP4A1, PTP4A3, PTPRCAP, PTRHD1, PUF60, PXN, PYCR2, R3HCC1, RAB5C, RABAC1, RABL2B, RACK1, RASA3, RASAL3, RASGRP2, RBFA, RBM38, RBM4, RBMX, RC3H2, RCC1, RELA, REX1BD, RGS10, RHBDD2, RHOH, RIOK3, RNASEK, RNF125, RNF26, RPF1, RSAD1, RSL1D1, RSL24D1, RTL8A, RWDD1, RWDD4, S100B, SAE1, SAP18, SAR1A, SARAF, SBDS, SCAND1, SCRN2, SEC62, SECISBP2L, SELENOK, SF1, SF3A1, SF3A2, SFI1, SFXN1, SGF29, SGSM3, SH3YL1, SHISA5, SIPA1, SIVA1, SKIC2, SLA2, SLC25A39, SLC25A5, SLC25A6, SLC2A3, SLC39A4, SLC71A1, SMAP1, SMDT1, SMIM12, SMIM20, SMIM7, SNRPD2, SNRPF, SNRPN, SOCS1, SOCS3, SOD1, SPOCK2, SQOR, SREK1IP1, SRP14, ST13, STN1, STXBP2, SUMO3, SUPT5H, SVIP, SYS1, SZRD1, TACC3, TAF3, TARDBP, TBC1D17, TBCC, TCAF2, TCEA3, TEN1, TENT5C, TFAP4, THOC7, TIMM13, TIMM9, TKT, TLE5, TMBIM4, TMC6, TMCO6, TMEM109, TMEM222, TMEM243, TMEM42, TMIGD2, TNFRSF14, TNFSF8, TNIP2, TOMM22, TOMM40, TPGS1, TPT1, TRA2B, TRAPPC5, TRIM28, TRMT1, TSFM, TSLIG1, TYW1, U2AF1, U2AF1L4, UBE2D2, UBE2J2, UBE2L3, UBE2V1, UBXN1, UFC1, UFD1, UQCRB, UQCRC1, UQCRFS1, URM1, UROS, UXT, VPS13C, VPS18, VPS33A, VPS37B, WDR45, WDR74, XPA, XRCC1, XTBD1, YPEL5, ZEB1, ZFAND2A, ZFP36, ZFP36L2, ZNF101, ZNF107, ZNF138, ZNF195, ZNF267, ZNF32, ZNF331, ZNF394, ZNF414, ZNF43, ZNF511, ZNF580, ZNF581, ZNF585A
Column: 42003_2023_5420_MOESM8_ESM.xlsx-DEGs_in_CD8_TCM-DEGs_in_CD8_TCM_between_BD_and_nonBD_groups_using_muscat
Caption: peripheral T cells in the scATAC-seq dataset and scRNA-seq dataset (Fig. 2c, Supplementary Fig. **5**)  Supplementary Data 5

Genes (964): AAR2, AARSD1, ABHD14B, ABL1, ABL2, ABLIM1, ABT1, ABTB3, ACAA2, ACAP3, ACBD6, ACOT9, ADAMTS10, ADIPOR2, ADNP2, AFG3L2, AGBL5, AGPAT1, AGPAT4, AGTRAP, AHCY, AKIRIN2, AKT2, ALDOA, ALKBH5, ALKBH7, ALS2, ANAPC15, ANKRA2, ANKRD37, ANKRD39, AP1B1, AP5Z1, AREG, ARF3, ARF5, ARHGAP19, ARHGDIA, ARID5A, ARID5B, ARIH2, ARL2, ARL4C, ARL4D, ARL5B, ARL6IP1, ARPC1B, ARPC4, ARRB2, ASB1, ASB8, ASCL2, ASL, ATG16L1, ATG2A, ATP5MG, ATP6V0C, ATP6V1G1, ATXN7L2, AUP1, AURKAIP1, AUTS2, AVPI1, B4GALT1, BAD, BBLN, BCAS2, BCL2L13, BCR, BCS1L, BET1L, BEX2, BFAR, BHLHE40, BICRAL, BID, BIN2, BLOC1S5, BLVRB, BNIP2, BORCS7, BRAP, BRCC3, BRD1, BRIX1, BSCL2, BTF3, BTG2, BTG3, C11orf98, C15orf61, C18orf21, C19orf53, C1QBP, C1orf21, C8orf33, C8orf76, C9orf78, CA11, CADM1, CAMLG, CAPN12, CAPN15, CARHSP1, CASP4, CASTOR1, CBLB, CCDC12, CCDC25, CCDC50, CCDC57, CCDC59, CCDC6, CCDC97, CCL28, CCNG1, CCNT1, CCZ1B, CD300A, CD5, CD55, CD59, CD69, CD7, CD83, CD8A, CD8B2, CD99L2, CDADC1, CDK17, CDKN1B, CDYL, CEBPZ, CEMIP2, CFAP68, CFL2, CGRRF1, CHCHD2, CHCHD3, CHCHD5, CHLSN, CHMP4A, CHMP6, CHP1, CIMAP1B, CIRBP, CIRSR, CKS1B, CLDND1, CLIC3, CLP1, CLUH, CMTR1, CNBD2, CNOT1, CNOT10, COG3, COIL, COQ10B, COX10, COX19, COX4I1, COX5B, COX6A1, CPD, CPQ, CRCP, CREM, CRIP1, CRNKL1, CSNK2B, CSRNP1, CTBP1, CTSD, CTSF, CUL1, CWC15, CXCR4, CYB561A3, CYB5R4, CYP51A1, CYSTM1, CYTIP, DBF4, DCAF4, DCP1A, DCTN1, DCTN4, DDA1, DDIT3, DDIT4, DDX19B, DDX27, DDX28, DDX47, DDX50, DDX54, DDX6, DEF8, DENND1A, DESI1, DGCR6L, DHRS1, DHRS4, DHRSX, DHX37, DHX8, DHX9, DIPK1A, DNAH1, DNAJB1, DNAJB12, DNAJB6, DNAJB9, DNAJC4, DNTTIP2, DOCK2, DPH1, DPP9, DRG2, DSTN, DTD1, DUS3L, DUSP12, DUSP2, DUSP5, DVL2, DYNLT1, DYNLT2B, ECD, ECH1, EDF1, EDRF1, EEF1A1, EEF1B2, EEF1D, EEF1E1, EEF1G, EEF2, EIF1, EIF1AD, EIF2A, EIF2D, EIF3C, EIF3D, EIF3F, EIF3G, EIF3H, EIF3K, EIF3L, EIF4A1, EIF4EBP1, EIF4H, EIF5, EIF5A, ELK1, ELOF1, EMC7, EMD, EMG1, ENC1, ENSA, ENTPD6, ENTR1, ERV3-1, ETF1, ETFB, ETHE1, EXOC7, EXOG, EXOSC6, EXTL3, FAAP100, FADS3, FAHD2A, FAHD2B, FAM174C, FAM177A1, FAM32A, FAM53B, FAM53C, FARS2, FASN, FAU, FBL, FBXO33, FBXW4, FEM1B, FEZ1, FKBP11, FLNA, FLT3LG, FOSL2, FOXK1, FOXN3, FOXO1, FRG1, FTH1, FTL, FURIN, FXR1, FXYD5, FYN, G2E3, G3BP2, GABARAP, GABARAPL1, GADD45A, GADD45B, GALNT11, GALNT2, GAPDH, GDE1, GFPT1, GFPT2, GMDS, GNAO1, GNB1, GNLY, GNPTG, GRAMD1B, GRPEL1, GTF2B, GTF2H4, GTF3A, GTF3C1, GTPBP1, GUK1, GUSB, GYPC, GZMB, H1-4, H2AC20, H2AJ, H2BC12, H3-3B, HAUS2, HAUS3, HCFC1, HCFC1R1, HDAC5, HDGF, HERPUD1, HEXA, HIF1AN, HIGD1A, HIGD2A, HINT1, HINT2, HIP1R, HLA-DQB1, HMGN1, HNRNPA0, HNRNPA1, HNRNPDL, HNRNPM, HOOK2, HOPX, HPGD, HPS1, HS1BP3, HS3ST3B1, HSF1, HSH2D, HSPA9, HSPE1, HUS1, HYI, ID2, IER2, IFI27L1, IFITM1, IFITM2, IFT57, IGFLR1, IGHMBP2, IKZF5, IL12RB2, IL18RAP, IL2RG, IL6ST, INO80E, INTS1, INTS10, IRAK1, IRF1, IRF2BP2, IRF4, IRS2, ISCA1, ISG20, ISY1, ITPK1, ITPRIP, JAKMIP1, JOSD1, JOSD2, JUNB, KARS1, KBTBD2, KBTBD4, KDM2B, KHSRP, KIAA1143, KLF10, KLF11, KLHDC7B, KLHL21, KPNA5, KTI12, KXD1, LAMTOR1, LAPTM5, LARP1B, LATS2, LCMT1, LDHA, LEPROTL1, LGALS1, LGALS3, LHPP, LIPT2, LITAF, LLPH, LSM3, LTBP4, LTC4S, LTV1, LY6E, MAD1L1, MAD2L2, MAF1, MAFF, MAGED1, MAN2B1, MAP3K3, MAP3K8, MAPK1IP1L, MAPK8, MAPKAPK2, MAST3, MBD4, MCM6, MDH2, MECP2, MED10, MED25, MED6, MEF2D, METRNL, MFSD12, MGAT4A, MGAT4B, MICOS10, MIEF2, MKNK1, MKNK2, MLF2, MLST8, MNAT1, MOAP1, MOB4, MPC1, MPG, MPI, MPST, MRM3, MROH1, MRPL1, MRPL10, MRPL12, MRPL33, MRPL38, MRPL40, MRPL54, MRPL55, MRPL58, MRPL9, MRPS12, MRPS15, MRPS17, MRPS24, MRTFB, MSL2, MSTO1, MTERF4, MTFP1, MTHFD2, MTMR12, MTX1, MVD, MXD1, MXD4, MXRA7, MZB1, N4BP2L1, NAA10, NACA, NACC1, NADSYN1, NAE1, NAMPT, NAP1L5, NAPA, NARF, NBEAL1, NCAM1, NCBP2AS2, NCK2, NDUFA1, NDUFA13, NDUFA5, NDUFA6, NDUFA7, NDUFA9, NDUFAF2, NDUFB11, NDUFB7, NDUFB8, NDUFB9, NDUFC2, NDUFS5, NECAP1, NELFE, NF2, NFATC1, NFE2L2, NFIC, NFKBIA, NFU1, NINJ1, NME1, NME2, NME4, NMT1, NOL12, NOL4L, NOMO1, NOP2, NOP58, NPDC1, NPIPA1, NR4A2, NSA2, NSG1, NSMF, NSRP1, NT5C2, NT5C3B, NTPCR, NUDT15, NXF1, NXT1, OLA1, ORAI2, OSBPL5, OSBPL7, OSER1, OSM, OVCA2, OXA1L, OXCT1, P2RY8, P4HB, PABPC1, PAM16, PARD6A, PARL, PARP6, PCGF5, PCIF1, PCMTD2, PCNT, PDCD5, PDCL3, PDE3B, PDE4A, PDE4B, PDE4D, PDPR, PDSS1, PDZD4, PEDS1, PELI1, PER1, PERP, PET117, PEX39, PFDN1, PFDN5, PFKFB3, PGAP6, PGGHG, PHB2, PHC1, PHC2, PHF20, PHYH, PIGT, PIK3R1, PIM3, PIN1, PIP4K2B, PKD1, PLD3, PLEKHF2, PLEKHM2, PLIN3, PLK3, PLPP1, PLSCR3, PLXND1, PMPCB, PNO1, PNPLA6, POLR2F, POLR2J, POLR2M, POLRMT, PORCN, PPA1, PPARD, PPDPF, PPM1N, PPP1R16A, PPP1R16B, PPP6R2, PRDM1, PRKCE, PRNP, PROK2, PRP4K, PRR12, PRR14, PRR5, PSMA1, PSMA2, PSMB6, PSMC1, PSMC3, PSMD7, PSTK, PTGDS, PTGER4, PTP4A1, PTPMT1, PTPN2, PTPRCAP, PTPRJ, PTRHD1, PTS, PXN, PYCR2, PYCR3, QKI, R3HCC1, RAB18, RAB3A, RAB5C, RABAC1, RABGEF1, RABGGTA, RABL2B, RACK1, RAD54L2, RANBP3, RAPGEF1, RASA3, RASSF5, RBCK1, RBM38, RBM7, RBM8A, RBMX, RBSN, RCC1, REC8, RECK, REL, RELA, RELL1, RFC5, RGPD8, RGS1, RGS10, RGS2, RHBDD2, RHEBL1, RHNO1, RHOC, RIN3, RING1, RIPK2, RNASEK, RNF114, RNF125, RNF166, RNF168, RNF19A, RNF216, RNF7, RPF1, RPUSD1, RPUSD2, RRS1, RSAD1, RUNX3, RUVBL2, RWDD1, RWDD3, S100B, SAMSN1, SAMTOR, SAP18, SARAF, SARNP, SAT2, SBDS, SBNO2, SCAMP4, SCAND1, SCNM1, SCRN2, SDE2, SDF4, SDHAF2, SDHB, SEC14L1, SEC14L2, SEC24B, SEC62, SELENOI, SELENOK, SERGEF, SERP1, SERPINB8, SERTAD1, SERTAD3, SETD7, SF3A1, SF3A2, SF3B4, SF3B5, SF3B6, SGF29, SGSM3, SGTA, SH2D2A, SHMT1, SKIL, SLA2, SLC22A5, SLC25A39, SLC25A5, SLC25A6, SLC29A3, SLC2A11, SLC2A3, SLC37A3, SLC44A2, SLC7A5, SLFN13, SMARCB1, SMCR8, SMDT1, SMIM10L1, SMIM26, SMIM3, SNAI3, SNAP47, SNRNP27, SNRPC, SNRPD1, SNRPD2, SNRPN, SNU13, SOCS1, SOCS3, SOD2, SPATA20, SPECC1L, SPOCK2, SQOR, SREBF2, SREK1IP1, SRGAP2C, SRGN, SRP14, SRP19, SRP72, SRRT, SRSF7, SSBP3, ST13, ST3GAL3, STAU1, STK16, STK17B, STRAP, STX18, STXBP2, SUPT5H, SUPV3L1, SURF2, SURF4, SVIP, SYAP1, SYF2, SYNM, SYS1, SYTL3, SZRD1, TADA2B, TAF3, TAF8, TAPBP, TARBP2, TATDN1, TBC1D10A, TBC1D22B, TBC1D25, TBC1D9B, TBCC, TBKBP1, TCAF2, TEN1, TENT4B, TENT5A, TENT5C, TET2, TFDP2, TFRC, TGFBR3L, THAP4, TIMM22, TIPARP, TKT, TMBIM4, TMC6, TMCC3, TMED3, TMEM11, TMEM184B, TMEM192, TMEM208, TMEM219, TMEM263, TMEM42, TMEM62, TMUB2, TNFAIP3, TNFRSF14, TNFRSF18, TNFRSF1B, TNFRSF4, TNFSF12, TOE1, TOMM22, TPT1, TRA2B, TRAPPC2L, TRAPPC5, TRAPPC9, TRIAP1, TRIM28, TSLIG3C, TSN, TSPYL2, TTC12, TUBA1B, TUBA1C, TUBB2A, TUBGCP6, TUFM, TWF1, U2AF1, U2AF1L4, UBAP1, UBE2D4, UBE2F, UBE2J1, UBE2J2, UBE2L3, UBE2V1, UBXN1, UCKL1, UFC1, UFD1, UQCC4, UQCRB, UQCRFS1, URM1, UROS, USF2, USP36, VAMP5, VAT1, VIM, VIPR2, VMAC, VPS33A, VPS37B, VPS9D1, VTI1A, VTI1B, WAS, WBP1, WBP11, WDR13, WDR7, WDR74, WHRN, WWOX, WWP2, XPA, XPO6, XXYLT1, YES1, YKT6, YPEL5, YTHDF3, ZBP1, ZBTB1, ZBTB22, ZBTB39, ZC3H12A, ZDHHC12, ZDHHC18, ZDHHC4, ZFAND2A, ZFP1, ZFP36, ZFP36L2, ZFR, ZHX1, ZMIZ2, ZNF106, ZNF107, ZNF121, ZNF138, ZNF14, ZNF16, ZNF23, ZNF331, ZNF335, ZNF350, ZNF394, ZNF410, ZNF43, ZNF484, ZNF487, ZNF511, ZNF564, ZNF581, ZNF628, ZNF668, ZNF683, ZNF684, ZNF77, ZNF778, ZNF841, ZNHIT1, ZNRD2, ZSCAN25
Column: 42003_2023_5420_MOESM8_ESM.xlsx-DEGs_in_CD8_TEM-DEGs_in_CD8_TEM_between_BD_and_nonBD_groups_using_muscat
Caption: peripheral T cells in the scATAC-seq dataset and scRNA-seq dataset (Fig. 2c, Supplementary Fig. **5**)  Supplementary Data 5

Genes (97): ALDOA, ARHGDIA, ARL6IP1, ARPC1B, ATP6V0C, BIN2, C18orf32, CCDC124, CCNI, CD7, CEMIP2, CNPY3, COX5A, CRIP1, CSNK2B, CWC15, CXCR4, DDIT4, DNAJB1, DUSP2, DYNLT1, ECH1, EEF1B2, EEF1G, EIF1, EMD, FCRL6, FTH1, FTL, GHITM, GSTP1, GTF3A, GTF3C6, GUK1, GZMM, H3-3B, HERPUD2, HMGN1, IER2, IL2RG, IRF1, JUNB, KXD1, LAPTM5, LSM4, MAF1, MAP3K8, MDH2, MED10, MICOS10, MRPL10, MRPS24, NAA10, NACA, NCBP2AS2, NDUFA10, NDUFA13, NDUFA6, NDUFS8, NME2, P2RY8, PA2G4, PIK3R1, POLR2J, POMP, PPDPF, PSMA1, PTPRCAP, RAB5C, RABAC1, RASA3, RBMX, RNASEK, S1PR5, SAP18, SARAF, SDHD, SF1, SF3B2, SF3B4, SH2D2A, SLA2, SLC25A6, SNRPN, SON, SRSF10, SYTL3, TENT5C, TNFAIP3, TPT1, TSC22D4, UBE2V1, WAS, WIPF1, XCL2, ZFP36, ZFP36L2
Column: 42003_2023_5420_MOESM8_ESM.xlsx-DEGs_in_CD8_TEX-DEGs_in_CD8_TEX_between_BD_and_nonBD_groups_using_muscat
Caption: peripheral T cells in the scATAC-seq dataset and scRNA-seq dataset (Fig. 2c, Supplementary Fig. **5**)  Supplementary Data 5

Genes (361): AATF, ACAA2, ACBD6, ACYP2, AGPAT4, AKIRIN2, AKT2, ALDOA, ALKBH5, ANKRD12, ANKRD13D, ANXA5, AP1B1, ARF3, ARIH2, ARL2, ARL6IP1, ARPC1B, ASL, ATF7IP2, ATG2A, ATP6V0C, ATP6V0E2, ATP6V1G1, AUP1, AUTS2, BABAM2, BBLN, BCAS2, BCCIP, BCKDHA, BFAR, BIN2, BNIP2, BORCS7, BRCC3, BTF3, BTG2, C11orf98, CAMLG, CAPN15, CARD19, CASP4, CCDC12, CCDC59, CCL3, CCL4, CCL5, CCNG1, CD300A, CD55, CD59, CD7, CD74, CD8B2, CEMIP2, CHCHD3, CHCHD5, CHLSN, CHMP4A, CIRBP, CLPX, CNBD2, CNPY3, COX4I1, COX5A, CPQ, CREM, CRIP1, CSNK2B, CXCR4, CYTIP, DCAF11, DCTN1, DDA1, DDAH2, DDIT3, DDIT4, DDX27, DDX6, DENND1C, DGCR6L, DNAJB1, DNAJB6, DNAJC4, DOK2, DPH7, DSTN, DTD1, DUS3L, DUSP12, DUSP2, DYNLT1, ECH1, EDRF1, EEF1B2, EEF1G, EIF1, EIF3G, EIF4A1, EIF4H, EIF5A, ELF2, EMC3, EMD, ENC1, ERGIC3, EXOG, FAU, FBXL5, FBXO7, FBXW11, FCGR3A, FLNA, FLOT2, FOSL2, FTH1, FTL, GABARAPL1, GADD45B, GALC, GAPDH, GATAD2A, GFPT1, GNL1, GNLY, GNPTG, GPR65, GPS1, GTF3A, GUK1, GYPC, GZMB, H1-4, H2AJ, H2AX, H3-3B, HAUS2, HAUS3, HDHD3, HERPUD1, HEXA, HIGD1A, HIGD2A, HLA-DQB1, HMGN1, HNRNPDL, HSH2D, IER2, IFITM1, IFITM2, IGFLR1, IKZF2, IL2RG, INO80E, INTS12, IRF1, IRF2BP2, IRF4, ISCA1, ISG20, ISY1, JOSD1, JUNB, KIAA1143, KIR2DL3, KIR3DL2, KLF10, KLRC2, KXD1, LAS1L, LDHA, LHPP, LLPH, LSM7, M6PR, MAD1L1, MAP3K11, MAP3K8, MAP4K1, MAPK1IP1L, MAPKAPK5, MCUR1, MDH2, MDP1, MED10, MED25, MED6, METRNL, MFF, MGAT4A, MLLT6, MRPL10, MRPL21, MRPL38, MRPL54, MRPL55, MRPS24, MTFP1, MYCBP, N4BP2L1, NAA10, NACA, NADSYN1, NCBP2AS2, NCR3, NDUFA11, NDUFA13, NDUFA6, NDUFA9, NDUFB8, NDUFB9, NDUFC2, NDUFS5, NDUFS8, NELFE, NFKBIA, NINJ1, NISCH, NME2, NME4, NOL12, NPDC1, NR1H2, NR4A2, NSA2, NT5C3B, PCGF5, PCIF1, PDE4D, PEDS1, PET117, PFDN1, PIGT, PIK3R1, PITPNC1, PLP2, PLSCR1, PLSCR3, PML, POLDIP2, POLR2J, PRDM1, PRR5, PSMA1, PSMA2, PSMC1, PTPMT1, PTPN2, PTPRCAP, PTS, R3HCC1, R3HDM1, RAB5C, RABAC1, RAD9A, RAMAC, RAPGEF1, RASSF5, RBM23, RBM38, RBM4, RBM8A, RBMX, RCC1, RHOC, RIN3, RNASEK, RNF26, RPF1, RUNX3, RWDD1, SAP18, SARAF, SARNP, SAT1, SBDS, SCAND1, SDF4, SDHAF2, SERTAD1, SERTAD3, SF3A1, SF3A2, SF3B4, SGSM3, SH2D2A, SHISA5, SHKBP1, SIVA1, SKIC2, SLA2, SLC25A32, SLC25A5, SLF1, SMARCB1, SMIM10L1, SMIM26, SMIM7, SMYD3, SNRPD1, SOD2, SPAG7, SQOR, SRRT, STK17B, STXBP2, SUPT5H, SUPT7L, SYAP1, SYNGR2, SYS1, SYTL3, TARDBP, TBC1D5, TEN1, TENT4B, TENT5C, TIMM50, TKT, TMBIM4, TMEM219, TMEM71, TNFAIP3, TNIP1, TPT1, TRA2B, TRAPPC5, TSC22D4, TXK, TYROBP, U2AF1, UBAP1, UBE2J1, UBE2L6, UBE2V1, UFD1, UQCRB, UQCRC1, UQCRFS1, USP36, VAT1, VIM, VPS18, VPS33A, VPS35L, VPS37B, VTI1B, WAS, WASHC2C, WDR13, WDR45B, YKT6, ZBP1, ZFAND2A, ZFP36, ZHX1, ZNF107, ZNF394, ZNF581, ZNF622
Column: 42003_2023_5420_MOESM8_ESM.xlsx-DEGs_in_CD8_TREG-DEGs_in_CD8_TREG_between_BD_and_nonBD_groups_using_muscat
Caption: peripheral T cells in the scATAC-seq dataset and scRNA-seq dataset (Fig. 2c, Supplementary Fig. **5**)  Supplementary Data 5

Paper: PMC10582193 (part 5 of 5)
